Paper: PMC8543968
Gene lists read by software from the paper's tables and supplementary files (Rummagene). Names were converted to human gene symbols, whatever the organism studied; row order is not kept.

Column: 13287_2021_Article_2616.nxml--Type
Caption: factor expression in liver tissues and hepatocytes, qRT-PCR was performed using rat primers (Table **1**)  Primer Sequences (Reverse Transcription Polymerase Chain Reaction)Calcium channelIP3RGRP75CaMSTIM1VDAC1MCUInternal control
Genes (5): CALM3, MCU, HSPA9, VDAC1, STIM1
